Paper: PMC4015751
Gene lists read by software from the paper's tables and supplementary files (Rummagene). Names were converted to human gene symbols, whatever the organism studied; row order is not kept.

Column: 1471-2350-15-29-S3.xls-Sheet1-GENE_FEATURE
Caption: based on the genes differentially expressed between liver metastases and non-metastases uveal melanoma (Figure **3**)  Additional file 3Gene feature and relationship in the liver metastatic related signal transduction network  Click here for file
Genes (294): ANXA4, LGALS3BP, STAT1, ARFGEF1, C3, MTDH, TIAM1, HTRA1, MBP, ALK, RAD21, GBA1, BEX4, KCTD6, PDE4B, B2M, SHC1, ZNF106, TGFBI, DGKE, COL4A2, NSMAF, TNKS2, SRGAP2, EZR, MYOF, IFI27, TUBB6, P4HA2, STOM, HLA-B, FABP5, KLHL24, SERPINF1, KIF20A, SPTBN1, PDLIM1, MSN, ATP6V1C1, FZD7, MRPS28, SNCA, PLAG1, UBE2W, LY96, NDUFB9, SYNJ2, MARCKS, PARP12, RBMS1, LGALS1, SFI1, FGFR3, WNK1, ASS1, AEBP1, ZBTB20, SP100, RNF125, TPPP, PSMB9, PRDX4, MRPL13, PSME4, IGFBP7, WIPI1, RAPGEF3, CPNE3, COL11A1, EDNRA, TACC2, GAS1, PDXK, DECR1, MCM4, IFITM1, MAD1L1, CNN3, INTS8, PDE4DIP, NEDD4L, TPR, ID2, GJA1, LGALS3, AURKA, EMC2, ASAP1, FXR1, TPD52L1, DNAJC13, COL1A2, TIPARP, SGK1, RARB, TJP2, SORBS2, FOS, TAF2, ADAM10, ABL2, CKS2, GNAI1, FYN, TRAM1, RUNX1T1, COL4A1, NASP, RGS5, AKAP13, ADCY1, CITED1, MMP2, ALDH1L2, BOP1, PAM, AHRR, IQGAP1, CYC1, UBR5, CDC27, CBR1, CPSF1, FOXM1, SPP1, DMD, ROBO1, RPS6KA2, BAX, POLA1, PTPN11, NID1, EIF4E3, AGO2, SAP30, BAP1, KIT, TIMP2, ANLN, HACL2, CEBPD, LYN, GRB10, ETS2, ELOC, RPL13, GPR143, WARS1, FAM169A, ADAM23, C1QA, ISG20, AFF3, ATAD2, CADPS2, BAG2, RPL35A, CLIP1, PRKCA, MYO5A, IFI35, PNKP, LAMA1, RABGGTB, KIRREL1, SSBP2, S100A4, MX1, NEDD9, NBN, THBS2, RAB2A, DERL1, AHCYL2, PDXDC1, GJC1, RMDN1, YWHAZ, ABLIM1, WSB1, EPPK1, FBXO32, SH3PXD2A, SPARC, C2, PLOD3, BGN, SIPA1L2, MID1, ERBB3, CD109, PTP4A3, KLF4, MED15, PSAP, VPS13B, C4A, COPS5, PPIC, CBR3, SAMHD1, RAB27A, GNAS, CXCR4, P4HA1, CBX5, ITPRID2, ALDH1L1, ERC1, HNRNPD, TPM4, CEBPB, TOP2A, CPS1, TOR1AIP2, APLP2, LDB3, COL11A2, MRPL15, BCL11A, VIRMA, MGLL, MTERF3, PPARG, LAMC1, CSPG4, CX3CR1, SACS, ANP32E, AZGP1, MEGF10, CDC25B, EDNRB, UCHL1, SHROOM3, FBXO17, TIMP3, CCND2, EXOSC4, LRRK2, POLR1D, RGS20, MICAL1, CBS, FCGBP, TBC1D7, ATF3, PEG3, PFKP, SFRP1, IFI16, GFPT1, SDC2, ITPR2, RIMS2, PDGFD, PSMB8, CAPN1, PRKDC, MET, BCLAF1, SUPT16H, FZD6, TAP1, CHGB, ESR1, PTK2, EIF1B, TERF1, PIK3C2A, TAGLN2, CD55, SHC4, CCDC14, SERPINE2, ATM, TM9SF1, SLC1A1, MYO1D, PDIA3, PPP1R9A, CEP126, SNX8, FKBP5, SEMA6A, LMNA, COL6A2, MCF2L, CHD7, NCKAP5, ADAM12, PLA1A, PPFIBP1, PLOD2

Column: 1471-2350-15-29-S3.xls-Sheet2-RELATIONSHIP
Genes (283): COL6A2, SRGAP2, SUPT16H, SHROOM3, KLF4, PDXDC1, EIF4E3, ERBB3, WNK1, CDC25B, SFI1, MMP2, CPSF1, ITPR2, FGFR3, GJA1, PFKP, CBS, FAM169A, SFRP1, CLIP1, CAPN1, KCTD6, GAS1, MAD1L1, LAMA1, CBX5, PAM, PRDX4, VPS13B, AHCYL2, LRRK2, PRKDC, RPL13, FBXO32, LYN, SAMHD1, C4A, TERF1, MRPS28, ANLN, TPM4, DNAJC13, AKAP13, NBN, GNAI1, GPR143, EDNRA, PTP4A3, IFITM1, COL11A1, MYO1D, DMD, CD109, PPIC, CPS1, APLP2, MTDH, KIF20A, DECR1, RNF125, EPPK1, FYN, TOP2A, WSB1, CKS2, SP100, ANP32E, EIF1B, FOS, SORBS2, THBS2, ATAD2, ADCY1, EXOSC4, TPPP, SERPINE2, SPP1, IFI35, GRB10, CADPS2, CEP126, ADAM12, MARCKS, SGK1, MRPL15, HTRA1, B2M, PLA1A, FKBP5, TRAM1, PDE4B, NEDD4L, ELOC, NID1, KIRREL1, LGALS1, PEG3, EMC2, PARP12, CNN3, TNKS2, NSMAF, MTERF3, CEBPB, BAP1, SAP30, S100A4, EZR, PSMB9, UBR5, AFF3, FOXM1, PSME4, HACL2, IQGAP1, DGKE, LGALS3BP, LAMC1, ALDH1L1, COL4A2, GJC1, SIPA1L2, GBA1, CD55, IFI27, TIPARP, FZD7, HNRNPD, RAB27A, RPS6KA2, MET, TBC1D7, BCLAF1, ROBO1, ITPRID2, FXR1, P4HA2, POLR1D, YWHAZ, NDUFB9, PSAP, RUNX1T1, MICAL1, GFPT1, MCF2L, BAG2, RBMS1, RAD21, FCGBP, PPARG, PTPN11, NCKAP5, AEBP1, MYO5A, CITED1, TOR1AIP2, TIMP2, PNKP, TAGLN2, SSBP2, SNX8, GNAS, PPFIBP1, TAP1, UBE2W, COL11A2, ESR1, CDC27, TM9SF1, RMDN1, TAF2, HLA-B, PLOD2, PDE4DIP, PDXK, C2, ATM, P4HA1, TIMP3, STOM, C1QA, CPNE3, STAT1, ZBTB20, CX3CR1, ASS1, PRKCA, SNCA, SLC1A1, MRPL13, ETS2, INTS8, SEMA6A, NEDD9, RABGGTB, SERPINF1, PIK3C2A, BAX, LGALS3, CHGB, CEBPD, BGN, EDNRB, SHC1, KLHL24, BCL11A, TIAM1, RGS20, MID1, PLOD3, LDB3, PDGFD, FBXO17, ID2, RARB, ADAM23, ISG20, MYOF, PSMB8, TGFBI, ATP6V1C1, BOP1, PTK2, ARFGEF1, ERC1, RGS5, SPARC, PLAG1, ALK, BEX4, MCM4, IFI16, RIMS2, TUBB6, ASAP1, UCHL1, TJP2, MSN, LMNA, COPS5, CBR3, PDLIM1, ALDH1L2, AZGP1, CSPG4, SYNJ2, WARS1, NASP, TACC2, SDC2, SACS, TPR, WIPI1, AURKA, DERL1, VIRMA, SH3PXD2A, ZNF106, ABLIM1, MBP, RPL35A, SPTBN1, IGFBP7, KIT, CHD7, PPP1R9A, FABP5, CYC1, AHRR, AGO2, COL4A1, C3, ADAM10, ANXA4, CCDC14, CBR1, PDIA3, ABL2, RAB2A, COL1A2, TPD52L1, CXCR4

Column: 1471-2350-15-29-S3.xls-Sheet2-Unnamed_1
Genes (179): NEDD9, EXOSC4, FZD7, TOP2A, MYO5A, DNAJC13, MRPL13, MCM4, CEP126, TUBB6, RPS6KA2, SERPINF1, BOP1, EPPK1, SSBP2, P4HA1, IFI35, RMDN1, RIMS2, ELOC, C2, PDXK, ESR1, MTERF3, PPARG, TIAM1, PRKDC, IFI16, GBA1, UBR5, SPP1, SRGAP2, SUPT16H, TPR, TPM4, PDE4B, PLAG1, KIT, MMP2, SHC1, AHRR, SAP30, CPSF1, ERC1, GJA1, STAT1, PTP4A3, RAD21, PTK2, S100A4, MBP, AGO2, TAGLN2, RPL13, EIF1B, MAD1L1, ATM, COPS5, COL11A1, CXCR4, MSN, IFI27, PLOD2, ALDH1L1, PRKCA, MX1, COL4A1, HNRNPD, ANXA4, RUNX1T1, SDC2, CADPS2, SNCA, UBE2W, ISG20, FGFR3, MTDH, NEDD4L, LDB3, ASAP1, MED15, FOS, ALDH1L2, MEGF10, GAS1, WNK1, CPS1, PSAP, ANLN, PFKP, FBXO32, SHROOM3, YWHAZ, COL1A2, ERBB3, PDIA3, ATP6V1C1, DMD, CCND2, PSMB8, AHCYL2, BAG2, GFPT1, HACL2, SACS, DERL1, CD109, CBR1, PIK3C2A, SFI1, NID1, CDC27, MARCKS, SHC4, MYO1D, INTS8, COL4A2, PSME4, C3, ABLIM1, LYN, CHGB, SORBS2, FCGBP, PPP1R9A, ADCY1, GNAS, LAMC1, RAB27A, PRDX4, CBR3, SGK1, RAPGEF3, CYC1, CEBPB, EZR, PARP12, RPL35A, LGALS1, ATF3, CNN3, LY96, STOM, CHD7, FYN, C1QA, CBS, MET, ABL2, HLA-B, POLA1, LMNA, GNAI1, TERF1, PTPN11, TGFBI, SP100, KLHL24, TAP1, LGALS3BP, C4A, DGKE, B2M, ASS1, PLOD3, BGN, UCHL1, MGLL, NSMAF, FZD6, CDC25B, AURKA, BCLAF1, MRPL15, SPTBN1, SAMHD1, NASP, IQGAP1, NBN
